Source: Rummagene, which extracts columns of genes from supplementary tables. Genes are given as human symbols even where the study used another organism, and not in the table's order.

Genes (584): AADAC, ABI1, ABI2, ABO, ACADSB, ACAP2, ACIN1, ACP2, ACVR2A, ACY1, ADAT1, ADSS1, AFAP1L1, AFF3, AK7, ALDH6A1, ALG6, AMIGO1, AMT, ANGPT1, ANGPT2, ANKRD22, AOC3, AP3D1, APLP1, ARFGAP1, ARHGAP10, ARHGEF25, ARL6, ARL8B, ARMC9, ARRDC3, ARSG, ARVCF, ASB2, ASGR2, ATAD2, ATG7, ATOSB, ATP5F1C, ATP6V1E2, B3GNT9, B9D1, BAG6, BAMBI, BCAP29, BCAR3, BCL2A1, BCO2, BEX3, BMPR1A, BOK, BRAT1, BRD9, BTRC, BZW1, CARD19, CARF, CASK, CAVIN2, CBR1, CBX1, CBX6, CBX8, CCDC14, CCDC91, CCL19, CCNB1IP1, CCNE2, CCPG1, CCR5, CD34, CD40LG, CD80, CDIP1, CDK18, CDKN3, CEBPG, CELF4, CENPO, CENPT, CENPU, CEP135, CEP89, CES2, CFAP53, CFDP1, CFI, CHST12, CIAO3, CLEC7A, CLIC3, CLIP4, CMBL, CMTR1, CNDP1, CNN3, CNPPD1, COMMD5, COMMD6, COX20, CPNE2, CPNE9, CPSF3, CPT1B, CPZ, CSNK1E, CSRP2, CTNNBL1, CTSC, CUEDC1, CWC25, CXCL12, CYP2R1, CYSLTR2, DAG1, DAXX, DCAF7, DCK, DCLRE1C, DCUN1D4, DDR1, DDX18, DESI2, DET1, DGAT2, DHDDS, DHDH, DHRS9, DIS3, DISP1, DLK2, DNAAF4, DNAI7, DNAJC30, DNASE1L1, DPH2, DPYSL3, DQX1, DRC10, DRC8, DUSP10, DUSP19, DYNLRB2, DYRK3, EEPD1, EFNA4, EFNA5, EFNB1, EID2, EIF4G3, ELF3, ENOSF1, EPC1, ESCO2, ESM1, EXO5, EXOC5, EXOC6B, EXOSC2, FABP3, FADS2, FAM8A1, FANCC, FAR2, FBF1, FBXL12, FBXL20, FBXO47, FECH, FFAR2, FKBP1B, FKBP5, FN3K, FRS3, FSD1, FSTL1, FSTL3, FYTTD1, GADD45G, GAS2, GATC, GCAT, GDPD1, GHSR, GJC2, GLI1, GNAS, GNB4, GNB5, GNG3, GPAM, GPD1L, GPHRA, GPM6A, GPR107, GPR62, GRAMD2B, GRHL1, GSTM3, GTSF1, H2BC12, HAAO, HAUS7, HEMK2, HEXIM2, HINT1, HMGB3, HMOX2, HORMAD1, HOXA9, HOXB4, HOXB7, HPS4, HPS6, HPSE, HR, HS1BP3, HSD17B4, HSPA12B, HSPBAP1, HTATSF1, ICE2, IFFO1, IFIT2, IFT74, IGFBP5, IGHMBP2, IL10, IL11RA, IL17RC, IQCC, ITGA3, IVNS1ABP, JUP, KAT2B, KBTBD8, KCTD19, KCTD7, KIF20B, KIF2C, KIN, KLF1, KLRC1, KPNA6, KRCC1, KRT72, KRT80, LARP6, LAS1L, LAX1, LBR, LCLAT1, LDLR, LIG3, LIMK2, LIMS2, LIN7A, LIPT1, LIX1, LIX1L, LRP10, LRP6, LRR1, LRRC25, LSR, MAP2K6, MAPDA, MAPK12, MAPK8IP1, MAPK9, MAPT, MCAM, MCFD2, MCM4, MCOLN1, MED22, MEIS1, MELK, METTL17, MFSD6L, MIA, MIOX, MIPOL1, MIS18A, MLF1, MMP3, MNS1, MORN2, MPHOSPH9, MPO, MPV17, MRAS, MRM1, MRPL17, MTA3, MTRF1, MTUS1, MTX1, MVB12B, MYBPH, MYEF2, MYH11, N4BP2L2, NAA35, NAIF1, NAT14, NBEAL1, NBR1, NDST2, NDUFAB1, NDUFAF2, NECAB3, NEIL1, NEMF, NEU3, NKG7, NNAT, NPAS2, NPL, NRAP, NRF1, NRIP3, NSUN5, NSUN6, NUB1, NVL, OCRL, OGT, OLFM1, OMG, OXR1, P2RY12, P4HA2, PACSIN1, PANK3, PANX2, PAQR7, PAQR8, PARD6G, PCBP3, PCDHA13, PCGF5, PCYOX1, PDE9A, PDSS2, PDZK1, PEBP4, PEX11A, PEX3, PFKM, PFN3, PGM5, PHACTR3, PHF20L1, PHKG1, PHLDA2, PHLDB3, PI4KA, PKIA, PKLR, PLAGL2, PLCD4, PLD3, PLEKHA1, PLEKHA2, PLEKHA6, PLEKHF1, PLK4, PM20D1, PMVK, PNPLA1, POFUT3, POLR2G, POU6F2, PPIL6, PRC1, PRDM8, PRDM9, PRDX5, PRG4, PRICKLE1, PROCA1, PROKR1, PRR11, PRR19, PRRG1, PRSS23, PSMA3, PSMD4, PSRC1, PSTK, PTGDR, PTGS1, PTPN12, PYM1, RAB11FIP2, RABEP1, RAD51, RAD9B, RAMP3, RASGEF1A, RASGRP3, RBFOX3, RBM11, RBPMS, RDH13, RDX, REV1, RFX2, RHBDF1, RHOC, RHPN2, RIOK2, RNF115, RNF141, RNF38, RORC, RPAIN, RPS6KL1, RPUSD1, RSPO1, RTP4, RUMY1, RUSC2, RWDD3, S1PR2, SALL2, SAT2, SCAMP5, SCN4B, SCO2, SCRN3, SDHAF3, SDR9C7, SEC62, SEMA4D, SERPINB6, SFN, SFXN5, SGO1, SH3BGRL2, SH3RF1, SLBP, SLC15A4, SLC16A13, SLC16A3, SLC25A34, SLC25A40, SLC26A8, SLC27A5, SLC35A2, SLC35C1, SLC38A9, SLC39A11, SLC39A14, SLC4A7, SLC5A12, SLC67A1, SLC6A6, SLC9A1, SMC1A, SMC4, SNAPC3, SNCB, SNTA1, SNX7, SP2, SPAG8, SPATA20, SPDEF, SPEM1, SPTBN1, SRPK2, SRPX, SRR, SS18L1, SSRP1, SSX5, ST6GAL1, STAP2, STIMATE, STXBP6, SUGT1, SULT1C4, SUPT5H, SUV39H2, SVOPL, SYCP3, SYNC, SYP, SYT4, TACC2, TACR2, TARS3, TATDN3, TBC1D24, TBCEL, TCAF1, TCF4, TFF2, TGM1, TGS1, THAP5, THBS3, TLCD1, TMED6, TMEM100, TMEM144, TMEM145, TMEM198, TMEM237, TMEM38B, TMEM81, TMLHE, TMOD4, TNFRSF6B, TNFSF8, TNPO2, TOP1, TPPP, TRAF3IP2, TRAPPC12, TRAPPC9, TRIB3, TRIM17, TRIM45, TRUB2, TSKU, TSLIG1, TSPAN5, TSR1, TTPAL, TUBA3D, TUBA3E, TUBA4A, TWIST2, TXK, UBE2O, UCHL1, UPB1, UPK1A, UPK2, UQCRC1, USHBP1, VCAM1, VEGFB, VGLL4, VMAC, VNN1, VTI1A, WNK2, XRCC3, YPEL1, YTHDC1, YWHAQ, ZBTB1, ZBTB16, ZBTB25, ZBTB6, ZEB1, ZFYVE19, ZKSCAN8, ZMYM1, ZMYM2, ZMYND12, ZNF12, ZNF181, ZNF2, ZNF200, ZNF280B, ZNF304, ZNF326, ZNF341, ZNF346, ZNF383, ZNF502, ZNF540, ZNF599, ZNF619, ZNF674, ZNF692, ZNHIT6, ZNRD2
Column: pone.0039094.s009.xlsx-C2_low-Gene_name; pone.0039094.s010.xlsx-C2_low-Gene_name

Genes (582): ABCA4, ABCA9, ABCD3, ACAD9, ACAP1, ACBD7, ACHE, ACOT8, ACTG2, ACTN3, ACTR8, ADAM32, ADAMTS1, ADAP1, ADGRD1, ADH1C, ADIPOQ, AIF1L, AMPD1, AMY2A, ANGPT4, ANK1, ANK3, ANKRD1, ANPEP, ANXA13, AP1M2, APOA4, APOLD1, APRT, AQP11, ARHGAP29, ARL11, ARL15, ARL4D, ART3, ASPH, ASPM, ASZ1, ATF2, ATP1B1, ATP2A1, ATP5PD, ATP6V0B, ATP6V0D2, ATP6V1C2, ATP8B3, ATRN, B3GALNT1, B3GALNT2, BACE1, BARD1, BAZ2B, BBS12, BCAR1, BCAS1, BDH1, BDP1, BMF, BMP2, BNIP2, BNIPL, BTC, BTD, C1QTNF6, CABP1, CABP2, CALU, CAMK1G, CAPN3, CASP4, CASZ1, CBLN2, CCDC149, CCDC3, CCDC34, CCDC88A, CCK, CCL20, CCL24, CCNF, CCR10, CCT6B, CD164L2, CD177, CD200, CD247, CD300LG, CD5L, CDC25C, CDC45, CDH1, CDH2, CDKAL1, CDKL2, CENPF, CEP112, CEP164, CEPT1, CFAP100, CFAP126, CFAP45, CHAC1, CHAD, CHCHD6, CHRNA1, CHRNA3, CIDEA, CIT, CKAP2, CLCN7, CLDN12, CLEC14A, CLEC1A, CLIP1, CLPTM1L, CNGA1, CNGB1, COQ4, COX18, CPA5, CRABP2, CREB1, CREB3L3, CRP, CRYL1, CRYM, CSF3, CSPG5, CSPP1, CST3, CTLA4, CTXN3, CUL5, CWF19L2, CXCL14, CXCL8, CYB561, CYP26A1, CYP39A1, CYP4A22, DBN1, DBNDD1, DDN, DDR2, DDX25, DENND2B, DGCR2, DGKH, DHX29, DHX40, DKK3, DLC1, DLGAP5, DLX4, DNAJB13, DNAJB4, DOK4, DTX2, DUSP26, DUT, DYNC2I1, ECE2, ECI2, EEF1A2, EFEMP2, EFHD1, EHF, EIF2AK2, ELF2, ELMO3, EMP2, EPB41L4A, EPDR1, ERGIC3, ESAM, ESF1, EXOC1, EXTL2, F2RL1, F2RL3, FAIM2, FAM20B, FBLIM1, FBXO15, FBXO17, FBXO2, FBXO28, FCGR1A, FGD5, FGF12, FGF2, FGFR1, FGL1, FKBPL, FLT3LG, FOLH1, FRZB, FSCN2, FXYD3, FZD1, G2E3, GAL3ST3, GAST, GATAD1, GBF1, GBP1, GBP6, GCK, GCNT2, GEMIN6, GFPT1, GHR, GLCE, GNB2, GNGT2, GOLGA7B, GOT1L1, GPAA1, GPD2, GPHN, GPLD1, GPR162, GPR21, GPR52, GRB14, GRB7, GRIK1, GSPT1, GUCY1A1, GUCY2C, HAL, HAMP, HAO2, HBM, HBP1, HBQ1, HDAC11, HDLBP, HELZ, HEPACAM2, HES6, HIF1AN, HNF4A, HOXC4, HRC, HSD17B13, HSPB2, IFNAR1, IGF1R, IKBKB, IKZF2, IL1R2, IL34, ILDR1, ING5, IRF3, ITGA5, ITGAV, ITLN1, JPH2, KCNAB3, KCNIP2, KCNIP3, KCNMA1, KCNRG, KDM1A, KIF5B, KLF10, KLRC2, LAMB3, LAMC1, LARS2, LDAF1, LDAH, LHFPL2, LHFPL3, LMAN2L, LMCD1, LOXL4, LRATD1, LRP4, LRRC10, LRRC14, LY6D, LY6G6F, LYPLAL1, LYST, MAB21L1, MAD2L1BP, MAG, MAP2, MAPK15, MBP, MC1R, MCPH1, ME3, MEIG1, MOGAT1, MORN3, MPP7, MPZL1, MS4A14, MSANTD4, MSMB, MT3, MTERF2, MTG1, MTHFD2, MTHFSD, MTMR11, MTRR, MUSTN1, MXRA8, MYL1, MYL6B, MYO19, MYO1B, NAA16, NAMPT, NAPB, NASP, NCAPG2, NCDN, NDST3, NDUFA7, NECAB2, NEIL3, NFE2L3, NFIA, NFKB1, NFKBIZ, NGEF, NGF, NHERF2, NHERF4, NKAPL, NKD1, NMNAT2, NOCT, NOL3, NPHP1, NPPA, NPRL3, NTF3, NTN4, OGDH, OLFM4, OR12D2, OSR2, OSTN, OTUB2, OXCT2, OXSR1, P3H2, PADI1, PAPSS2, PARP14, PCP2, PCP4L1, PDGFD, PDLIM1, PDLIM5, PDPN, PEAR1, PFN2, PHLDB1, PHYH, PI16, PIGG, PIK3R3, PIP5KL1, PITX2, PKNOX1, PLA2R1, PLEKHB1, PLOD3, PLXDC1, PMCH, POLD3, POLR2A, POMT1, PON3, PPP1R42, PPP3R1, PRKCH, PRKRA, PRSS8, PSAP, PSEN2, PSENEN, PSMD11, PTK2, PTPN13, PTPN5, PTPRN, PTPRR, PTX3, QPRT, RAB13, RAB3IL1, RAB40B, RAB6B, RAD51D, RALBP1, RASGRP4, RASL10A, RASSF4, RBM14, RBMS2, RBP1, RCC1, RCVRN, RETREG1, RHBG, RHEBL1, RHOBTB1, RMDN2, RNASE13, RNASE2, RNF182, RNF216, RPL22L1, RPL3L, RPP40, RTKN, RTN2, S100A14, S100A2, S100A3, S100B, SAMD4A, SAV1, SBF2, SBSN, SDC1, SDSL, SEC14L4, SELE, SELENBP1, SEPTIN7, SERPINB10, SERPINB5, SERPINB9, SERPINF2, SERPINH1, SEZ6L2, SFMBT1, SFT2D2, SGCB, SHBG, SHF, SHMT1, SIRT2, SIRT4, SLA2, SLC10A7, SLC12A5, SLC13A4, SLC16A14, SLC16A7, SLC17A7, SLC19A3, SLC22A23, SLC27A4, SLC35D1, SLC3A1, SLC44A4, SLC4A1AP, SLC4A4, SLC6A1, SLC6A12, SLC6A20, SLC6A4, SLC7A1, SLC7A6, SMAD9, SMTN, SNCA, SNX13, SNX22, SNX29, SOCS2, SORBS1, SOX18, SP7, SPC24, SPC25, SPDYA, SPEG, SPIC, SPINT1, SPON1, SQLE, ST14, ST3GAL1, STAC, STAM, STAT6, STK39, STMN3, STOML3, SUFU, SULT1C2, SV2B, SYNPO2, SYT5, TAF6, TAGLN, TBC1D19, TBC1D23, TBCCD1, TBX19, TDRKH, TEAD2, TENT5B, TEX9, TGFB1I1, TGFB3, TGM3, THY1, TIMM22, TIPE1, TKT, TLCD5, TMEM107, TMEM117, TMEM126A, TMEM158, TMEM218, TMEM219, TMEM278, TMEM38A, TMEM45B, TMEM52, TMEM65, TMEM97, TNFRSF9, TNXB, TRAIP, TRB, TRIP10, TRMU, TSC1, TSPAN1, TSPAN11, TSPAN2, TSSK4, TTC16, TTC38, TUSC3, TXNIP, U2SURP, UCN3, UPK3A, VPS13C, VWA1, WDR24, WDR38, WEE1, WFDC2, WNT10A, XDH, XRN2, YES1, YOD1, ZC3H13, ZIM2, ZNF133, ZNF135, ZNF19, ZNF215, ZNF235, ZNF423, ZNF454, ZNF500, ZNF566, ZNF609, ZNF689, ZNF691, ZNF713, ZSCAN12
Column: pone.0039094.s009.xlsx-C2_silent-Gene_name; pone.0039094.s010.xlsx-C2_silent-Gene_name

Genes (601): AAMP, ABI3, ABTB1, ACOT11, ACTR2, ACTR3, ACTRT3, ADCY7, AKIRIN2, ALAS1, ALAS2, ALDH2, ALDOA, ALYREF, ANP32B, ANTXR2, ANXA3, AP1B1, AP2M1, AP2S1, APBB1IP, APOL3, ARHGAP27, ARHGEF10L, ARL6IP1, ARPC2, ARPC3, ARPC4, ARRB2, ARSB, ATF3, ATF4, ATF6B, ATG3, ATP5F1E, ATP5MC3, ATP5MK, ATP6AP2, AZIN1, B4GALT1, BCL10, BHLHE40, BIN2, BIRC3, BLOC1S1, BTG3, C1QB, C8G, CAB39, CALM3, CAPG, CAPN2, CAPNS1, CAST, CCL3, CCL4, CCND3, CCNDBP1, CCNI, CCR1, CCR7, CCT2, CCT4, CCT7, CD14, CD1A, CD2AP, CD37, CD3G, CD40, CD46, CD47, CD79A, CD83, CDC42, CDC42EP4, CDC42SE1, CDC42SE2, CDCA7, CDKN1A, CDKN1B, CEBPZ, CHCHD4, CHD2, CINP, CIRBP, CLDND1, CMTM3, CMTM6, CMTM7, CNBP, CNN2, CNOT1, CNOT7, CNP, CNPY3, COPA, COPB1, COPS3, COQ10B, COTL1, COX16, COX5A, COX6B1, COX7A2L, COX7B, COX7C, CREBZF, CSDE1, CSF1R, CSNK1D, CSRP1, CTCF, CTDNEP1, CTSB, CTSH, CTSW, CWC15, CX3CR1, CXCL2, CXCR4, CYB5R3, CYBA, CYCS, CYRIB, DAGLB, DAP, DAZAP2, DCTN2, DDIT3, DDIT4, DDX17, DEDD2, DENR, DGKA, DHPS, DHX30, DUSP1, DYNLT1, E2F4, EEF2, EFHD2, EGR1, EIF1B, EIF3B, EIF3C, EIF3D, EIF3G, EIF3K, EIF3M, EIF4A1, EIF4A2, EIF4A3, EIF4B, EIF4G2, EIF5, EIF5A, ELF1, ELOB, ELOVL5, ENO1, ENOPH1, ESYT1, ETF1, ETFB, EZR, FADS3, FAM120A, FAM32A, FAM53C, FAS, FBXL5, FCGR3A, FERMT3, FGD2, FGD3, FHL1, FIS1, FKBP1A, FKBP8, FLI1, FOSB, FYN, GADD45A, GAK, GAPDH, GIMAP5, GLOD4, GLUL, GMIP, GNAI2, GNG10, GNLY, GOLPH3, GPBP1, GPI, GPX1, GRAP, GSN, H2AJ, H2AZ2, H2BC21, HCST, HERPUD2, HES1, HHEX, HIF1A, HLA-A, HMGB2, HMGCR, HMGN2, HMGN4, HNRNPA1, HNRNPA2B1, HNRNPAB, HNRNPDL, HNRNPK, HNRNPM, HNRNPR, HNRNPUL1, HP1BP3, HSF1, ID2, IDO1, IER2, IFI27L2, IFNAR2, IFNGR1, IFRD1, IL27RA, IL2RG, ILK, INSIG1, IRAK2, IRF1, IRF8, ISCA1, ITCH, ITGAL, ITGB1, ITGB2, ITM2B, ITM2C, JAK1, JPT1, JUN, JUNB, JUND, KARS1, KAT7, LAPTM5, LASP1, LBH, LCP2, LDHA, LENG8, LIMD2, LITAF, LMNB1, LMO2, LPAR6, LSP1, LTB, LUC7L3, LY6E, LY6G6C, LY75, LY86, MAN2B1, MAP3K8, MAP4K1, MAPK14, MARCKS, MATR3, MCL1, MCTP2, METTL9, MFNG, MGRN1, MIF, MLF2, MMADHC, MORF4L1, MORF4L2, MPEG1, MPIG6B, MRPL11, MRPL52, MRPS2, MRPS26, MS4A1, MS4A7, MSN, MT-ATP6, MT-CO1, MT-CO2, MTCH1, MTDH, NARS1, NCF2, NCK1, NCOA4, NDUFS3, NFKB2, NFKBIA, NFKBIE, NGDN, NINJ1, NME2, NONO, NPM1, NSA2, NT5DC1, NUAK2, OAT, ODC1, ORMDL3, OS9, OSBPL9, PABPN1, PAFAH1B1, PAIP1, PAIP2, PCBP2, PCMTD2, PCNA, PCNP, PDCD4, PDE4B, PDP1, PELI1, PEX7, PFDN4, PFKFB3, PGAM1, PGS1, PHF11, PHYHD1, PICALM, PIM1, PKIB, PKN1, PLBD2, PLEKHO2, PLSCR1, PNISR, PNN, PNRC1, PNRC2, POLR2B, POMP, PPIA, PPIF, PPP1CA, PPP1CB, PPP1CC, PPP1R15A, PPP1R16B, PPP2R5A, PPP2R5C, PPP4C, PRDX3, PRELID1, PRKCB, PRR13, PSMA1, PSMA2, PSMA7, PSMB1, PSMB10, PSMB4, PSMB7, PSMB9, PSMG2, PTGES3, PTGIS, PTPN18, PTTG1IP, PYCARD, RAB11B, RAB1B, RAB21, RAB24, RAB27A, RAB2A, RAB5C, RAB7A, RAB8B, RAB9A, RAD23B, RALB, RAMP2, RANBP10, RANGAP1, RAP1B, RASA3, RASGEF1B, RBM3, RBM39, RBM5, RCAN3, RCSD1, RELA, REPS1, RETREG2, RGS1, RGS10, RGS19, RGS20, RHOG, RHOH, RIDA, RILPL2, RIOK3, RNASET2, RNF10, RNF114, RNF181, RNPS1, ROMO1, RPL11, RPL14, RPL15, RPL21, RPL23A, RPL28, RPL32, RPL34, RPL35, RPL37A, RPL7, RPS10, RPS16, RPS19, RPS20, RPS23, RPS3, RPS6KA1, RPS7, S100A8, S100A9, SACM1L, SAMSN1, SARAF, SASH3, SAT1, SATB1, SC5D, SCYL1, SDF4, SDHB, SDHD, SEC22C, SEC61B, SEC61G, SELENOK, SELENOT, SERBP1, SERP1, SF1, SF3B3, SFT2D1, SGK1, SGPP1, SH2D3C, SH3BGRL3, SHKBP1, SIPA1, SLA, SLAMF6, SLC11A1, SLC2A3, SLC2A6, SLC38A2, SLC40A1, SLC44A2, SLC71A1, SLC75A1, SMARCA5, SND1, SNRNP70, SNRPD2, SNU13, SNX1, SNX10, SNX18, SNX3, SOAT1, SPAG7, SPCS1, SPCS3, SPOCK2, SPSB3, SQOR, SRGN, SRI, SRSF1, SRSF10, SRSF2, SRSF3, SRSF5, SRSF6, SS18L2, SSR1, SSR4, ST6GALNAC2, STARD3NL, STAT1, STIM1, STING1, STK17A, STK38, STMN1, STX7, STXBP3, SUB1, SUCLG1, SULT1A1, SUN2, SURF4, SWAP70, SYNE1, SYNGR2, SYPL1, TADA3, TAF10, TAGAP, TAGLN2, TANK, TARS1, TAX1BP1, TBC1D10C, TCEA1, TCF25, TCIRG1, TCP1, THBS1, TIAL1, TLE5, TLNRD1, TMED10, TMEM14C, TMEM50A, TMEM50B, TMEM87A, TNF, TNFAIP8, TNFRSF21, TOB2, TOMM7, TPM3, TRA2A, TRA2B, TSPAN14, TSPAN3, TUBA1B, TXNDC11, TYROBP, U2AF1, UBA52, UBAC2, UBD, UBE2D2, UBE2I, UBE2V1, UBL3, UBL5, UNC119, UQCRH, USE1, UTP6, VAC14, VAMP8, VAPA, VASP, VAV1, VMP1, VNN2, VPS29, VPS4B, VSTM1, WARS1, WASF2, WDR1, WHR1, WIPF1, YPEL3, YPEL5, YWHAB, YWHAE, YY1, ZC3H12A, ZC3H7A, ZDHHC3, ZFP36, ZFP36L1, ZFP36L2, ZNF207, ZNF483, ZRANB2, ZYX
Column: pone.0039094.s009.xlsx-C3_high-Gene_name; pone.0039094.s010.xlsx-C3_high-Gene_name

Genes (611): AARSD1, ABCB6, ABCB8, ABCE1, ABHD11, ABHD13, ACKR3, ACO1, ACP6, ACSS2, ACTB, ACTR10, ACVR1, ADCK1, ADHFE1, ADIPOR2, AGO2, ALG14, ALKBH4, ANKH, ANKRD27, ANKRD54, ANO10, AP1M1, AP1S3, AP5M1, APBA3, APOO, APOOL, APP, AQR, ARF5, ARHGEF2, ARL1, ARSA, ASB6, ASL, ATP10D, ATP6AP1, ATP6V0E1, AVPR1A, B3GALT4, BAG3, BAG5, BCL11A, BCL2L13, BCLAF3, BET1L, BEX2, BLOC1S4, BOLA1, BOLA3, BORCS5, BPHL, BPNT2, BRAP, BRD2, BUB1, C5AR2, CA5B, CALHM2, CAPS, CAPZA2, CAVIN3, CBR4, CCDC117, CCDC22, CCDC25, CCDC82, CCDC86, CCDC90B, CCND2, CD320, CD58, CD7, CD96, CDC26, CDC42BPG, CDC42EP2, CDC42EP3, CDC50A, CENPN, CENPP, CENPQ, CERS2, CERS5, CHAC2, CHAF1A, CIBAR1, CISD1, CLP1, CLYBL, CNPY2, COG4, COG8, COMMD2, COQ5, COQ6, CORO1C, CORO2A, COX11, CPM, CPSF4, CPT2, CRBN, CRYBG2, CSNK1G2, CSTF2, CTNNBIP1, CTNS, CXCL10, CXXC5, CYB561D1, CYB5B, DDX20, DDX55, DECR1, DERA, DHFR, DHRS1, DHX32, DLGAP4, DLX5, DMKN, DNAJB14, DNAJC17, DNAJC19, DNAJC3, DOC2A, DOLPP1, DONSON, DOP1A, DPH3, DPH6, DRG2, DSTYK, DTWD1, DVL1, DYNC2LI1, DYRK1B, DZIP3, EAF2, EEF1AKMT1, EEFSEC, EIF2S3, EIPR1, ELAC1, EME1, EMG1, ENC1, ENO3, ENY2, EPN1, EPS15L1, ERAP1, ERGIC2, ERLIN1, ERP27, ERRFI1, ESS2, ETS1, EXOSC10, EXOSC8, F7, FAABTP, FAF2, FAHD1, FANCL, FARS2, FASTKD1, FBXO4, FBXO44, FCF1, FITM1, FOXO4, FRMD6, FTSJ3, FUT1, G3BP1, G3BP2, GADD45GIP1, GAMT, GAPT, GATAD2A, GDAP2, GDPD5, GEM, GEMIN4, GGCX, GHDC, GIMAP6, GLE1, GLS, GMDS, GMPR, GNPAT, GNRH1, GON4L, GOSR1, GOSR2, GPR137, GTF2E1, GTF2H2, GTSE1, H1-0, H2BC15, HACD2, HAVCR2, HDAC6, HEBP1, HEMK1, HERC1, HEXIM2, HMBS, HPCAL1, HS3ST1, HSCB, HSD17B7, HSDL1, HSF2, HSFY2, IDH1, IFI6, IFT38, IFT52, IL13RA1, IMPDH1, INTS9, IP6K2, IPO13, IPO4, ITPKC, ITPR3, JAGN1, JAM3, KATNB1, KCNJ2, KCNK17, KCTD13, KCTD18, KCTD5, KIF22, KIFAP3, KLC2, KLF11, KLF5, KLHL13, KLRF1, KMT2E, KMT5A, KPNA1, KPTN, KRTAP12-2, LENG1, LEPROT, LETMD1, LHPP, LIN52, LRRC28, LRRC42, LRRC47, LRRFIP1, LRSAM1, LSM5, LTA, LYSMD2, MAD1L1, MAD2L2, MAGEH1, MAK16, MAP3K12, MARVELD1, MAVS, MBD1, MBD3, MCM3, MCM6, MDP1, MED27, METAP1, METAP1D, METTL13, METTL3, MEX3C, MFAP1, MGST3, MIER2, MIF4GD, MIGA2, MIX23, MKLN1, MMP19, MPZL3, MRPL1, MRPL15, MRPL2, MRPL22, MRPL24, MRPL34, MRPL42, MRPL50, MRPS18A, MRPS21, MRPS30, MSR1, MTFMT, MUTYH, MYADM, MYB, MYBL2, NAA50, NAA60, NAGA, NAGLU, NANP, NARS2, NCLN, NCOA5, NEDD1, NELFE, NFS1, NFX1, NHEJ1, NICN1, NIPA2, NMRAL1, NOC2L, NOXA1, NR4A1, NRBF2, NRGN, NSF, NSL1, NSMCE2, NT5C3B, NTAQ1, NTHL1, NTMT1, NUDCD3, NUDT17, NUP43, NUSAP1, NXPE3, NXT1, NXT2, OAS1, OBI1, ODF2L, OGFOD1, ORAI1, ORC1, ORC4, OXCT1, P4HTM, PAPOLA, PARVB, PCCB, PDCD11, PDE2A, PDSS1, PDZK1IP1, PEX19, PFDN6, PGGT1B, PGM2, PGP, PHLDA1, PI4K2A, PIAS4, PIGB, PIGH, PIGW, PLEKHJ1, PLIN1, PLOD1, PLPP5, PMM1, PMPCA, PNKD, POC1A, POC1B, POLA2, POLG2, POLK, POLR1F, POLR3F, POP5, POU2F1, PPHLN1, PPIL4, PPM1K, PPP1R21, PPP1R9A, PRCC, PRCP, PRMT5, PRPF6, PRPSAP2, PSMD14, PTCD2, PTGR1, PTGR3, PTK2B, PTX3, PWWP2B, PXMP2, PYROXD1, QTMAN, R3HDM2, RAB29, RAB7B, RABEPK, RABL3, RAD51AP1, RASAL3, RBM23, RBM34, RBPMS, RDH14, RECQL, RELT, RGP1, RHBDD2, RMDN1, RNF31, RNPC3, ROCK1, RPAP3, RPE, RPP14, RPS26, RRAD, RRAGB, RRAGC, RRM2, RRS1, RSAD1, RSRC1, RUSC1, RWDD4, S100A10, S1PR3, SCFD2, SCLY, SCNM1, SDAD1, SEC61A2, SENP7, SEPHS1, SERINC3, SERPINE1, SFXN4, SGF29, SHQ1, SIAH1, SIKE1, SIL1, SLC13A3, SLC16A1, SLC25A1, SLC25A12, SLC25A30, SLC25A44, SLC25A51, SLC27A1, SLC35E3, SLC7A6OS, SLC8B1, SLC9A6, SLCO3A1, SMPD1, SMYD1, SMYD2, SMYD5, SNRNP40, SNX11, SNX15, SNX24, SOCS4, SOX5, SPG11, SPN, SPRYD4, SPRYD7, SRP54, SRSF11, SSX2IP, STAM2, STAMBP, STAMBPL1, STAP1, STARD5, STK17B, STK3, STN1, STRBP, STX5, STX8, SUCLA2, SUMF2, SUPT7L, SUPV3L1, SYNCRIP, TAB1, TAF1B, TBC1D14, TBP, TCEAL8, TCP11L1, TCTN1, TDRD3, TDRD7, TEX261, TFB1M, TFEC, TFF2, THAP6, THAP7, THOC6, THTPA, TICAM2, TIMCC, TIPIN, TJP3, TM9SF1, TMC6, TMED3, TMEM101, TMEM129, TMEM143, TMEM150B, TMEM161A, TMEM168, TMEM170A, TMEM185A, TMEM204, TMEM43, TMEM51, TMEM60, TMEM70, TMEM86B, TMPO, TMUB1, TMX1, TNFSF13B, TOM1L1, TOR1AIP2, TOX, TPM2, TRAF5, TREM2, TRIM27, TRIM37, TRIP4, TRMT10A, TRMT5, TRMT6, TRNT1, TTC9C, TUBE1, TULP2, UBA6, UBASH3A, UBE2C, UBE4A, UBQLN1, UBXN8, UCHL1, UCHL5, UCK1, UFD1, UHRF1, UIMC1, URGCP, UROS, USP8, VAMP2, VDAC2, VPS37B, VPS45, VRK2, VTA1, WDR45, WDR46, WDR53, WDR89, YAF2, YEATS4, YIPF2, YJU2, ZBTB44, ZC3H10, ZC3H8, ZCCHC10, ZCCHC3, ZCCHC9, ZFP64, ZMYM6, ZNF180, ZNF189, ZNF22, ZNF226, ZNF274, ZNF3, ZNF350, ZNF394, ZNF526, ZNF583, ZNF746, ZNF830, ZW10
Column: pone.0039094.s009.xlsx-C3_medium-Gene_name; pone.0039094.s010.xlsx-C3_medium-Gene_name

Genes (588): AARS1, ABAT, ABCA9, ABCD3, ABCF3, ABI2, ABO, ABR, ACHE, ACY1, ADAM32, ADAMDEC1, ADAMTSL4, ADAP1, ADAT1, ADIPOR1, ADPRH, ADSL, AFAP1L1, AFF3, AK7, AKT1, AMDHD1, AMIGO1, AMT, ANGPT4, ANK3, ANXA11, AOC3, APBB1, APLP1, APRT, AQP11, ARHGAP10, ARL15, ARL4D, ARMCX6, ARRDC5, ASB2, ASF1A, ASPM, ATAD2, ATF6, ATP5F1C, ATP5MG, ATP6V1C2, ATP6V1E2, B3GNT9, B4GALT7, B9D1, BAG6, BAX, BBS12, BCAP29, BCL2L11, BCL2L2, BCO2, BDH1, BDP1, BID, BIN1, BMPR1A, BNIP1, BOK, BRI3BP, C1R, C7, C8A, CABP2, CADM1, CADPS2, CAMTA1, CARF, CARNS1, CASK, CBX6, CCDC120, CCDC14, CCDC149, CCDC88A, CCDC92, CCL20, CCNT1, CCPG1, CCS, CCT5, CCT6B, CD164L2, CD247, CD68, CDC20, CDC25C, CDC37L1, CDH1, CDK18, CDKAL1, CDKL2, CENPU, CEP164, CEP89, CEP95, CFI, CHAC1, CHCHD3, CHCHD6, CHRNA3, CHST12, CIDEA, CISH, CLDN12, CLEC1A, CMTR1, CNGB1, CNPPD1, COQ4, COX20, CPNE2, CPSF3, CPZ, CRABP2, CREB1, CRYM, CSDC2, CSNK1A1, CSPG5, CTSC, CUL1, CUL5, CWC25, CXCL14, CXCR3, CYB561, CYP2U1, CYP4A22, CYTH4, DBN1, DDIT4L, DDR2, DDX18, DDX25, DEF8, DENND2B, DFFA, DHCR24, DHDDS, DHDH, DHRS13, DHRS9, DISP1, DLX4, DMD, DNAAF4, DNAJC30, DNAJC7, DNASE1L1, DNM2, DOK4, DORIP1, DPYSL3, DRC4, DRC8, DUSP19, DXO, EBNA1BP2, ECE2, EEF2KMT, EEPD1, EFNA4, EFNB1, EHF, EIF3J, ELF2, ELMO3, EMP2, ENTPD8, EPC1, EPDR1, ERG, EXOC1, EXOC5, EXOC8, EXTL2, FABP3, FANCC, FAR2, FBXL20, FBXL8, FBXW9, FCGR1A, FFAR2, FGD1, FGFR1, FGL1, FKBP1B, FKBPL, FRZB, FSTL1, FZD1, GAL3ST3, GAS2, GAST, GATA3, GBF1, GDPD1, GEMIN6, GEMIN7, GET1, GHR, GHSR, GLUD1, GNAL, GNB4, GNGT2, GORASP2, GPD2, GPLD1, GPM6A, GPR21, GPR52, GPR62, GRAMD2B, GRHL1, GRIK1, GSDMA, GSPT1, GSTM3, GTF2H3, GTF2IRD2, GTPBP4, GUCY2C, H2AC11, H2AC20, HAAO, HAO2, HBM, HBQ1, HCK, HEMK2, HINT1, HMOX2, HNF4A, HOMER1, HOMER2, HOOK2, HORMAD1, HOXB3, HOXB7, HPS4, HPS6, HR, HRC, HS1BP3, HSDL2, HSPB2, IFT74, IGF2, IGHMBP2, IKZF2, IL17RB, IL1R2, IL20RA, ILRUN, ING5, INSL6, IP6K3, IQCC, IRF3, ITGAV, IVNS1ABP, JADE1, KBTBD8, KCNRG, KCTD1, KCTD19, KHK, KIF20A, KIF2A, KIN, KLF1, KLHL31, KLHL9, KLRC1, L2HGDH, LAMA4, LARP6, LARP7, LARS2, LAS1L, LCLAT1, LGALS8, LIMK2, LIPE, LIX1L, LMBR1, LOXL4, LRFN3, LRP10, LRR1, LRRC14, LRRFIP2, LSR, LTN1, LY6D, MAB21L1, MAD2L1BP, MADCAM1, MAG, MAPK12, MAPK15, MAPK8IP1, MAPT, MCPH1, MCUR1, ME3, MED20, MED22, MEIS1, METTL17, MFSD6L, MLF1, MMD2, MNS1, MOGAT1, MRPL23, MRPS18C, MTA3, MTERF2, MTHFSD, MTRF1, MYH11, MYO19, NAA16, NAA35, NAA40, NAMPT, NAPA, NAPB, NASP, NAT1, NAT10, NAT14, NDST2, NDST3, NDUFAF2, NECAP1, NEMF, NEU3, NFKB1, NGEF, NHERF4, NID2, NKD1, NNAT, NPAS2, NPHP1, NPPA, NRAP, NRG1, NSUN4, NVL, OCRL, OGT, OLFM4, OSR2, OSTN, OXR1, P2RY12, PANX2, PAQR7, PARP1, PCDH1, PCGF5, PCP2, PCYOX1, PDGFD, PDIK1L, PDZK1, PERP, PFKM, PFN2, PGM2L1, PGM5, PHF3, PHLDA2, PI16, PI4KA, PIK3R6, PIR, PLAAT1, PLBD1, PLEKHA2, PLEKHB1, PLPP1, PNPO, POFUT1, POGLUT1, POLD3, POLE2, PORCN, PRICKLE1, PRR19, PRR3, PRRG1, PRSS23, PRSS35, PSENEN, PSMD10, PSTK, PTBP2, PTGS1, PTK2, PTPN12, PYM1, QRSL1, RAB40B, RAD54L, RAD9B, RASGRP3, RASL10A, RASSF4, RBL2, RBM14, RBMS2, RCC1, RDH13, RHBDF1, RHBG, RHOBTB1, RHPN2, RIOK2, RNF128, RNF182, RPF2, RPRD1B, RPUSD1, RTKN, RTN2, RTN4, RTP4, RXYLT1, S100A2, SAMD9, SBSN, SCO2, SCRN3, SDHAF3, SDHC, SDSL, SEC14L1, SEC22A, SELENBP1, SERPINB9, SERPINH1, SFN, SGCB, SGO1, SH3BGRL2, SHD, SKA1, SLBP, SLC10A6, SLC13A4, SLC19A3, SLC20A2, SLC25A34, SLC25A40, SLC29A2, SLC30A6, SLC35A2, SLC35C1, SLC38A10, SLC39A11, SLC6A12, SLC6A8, SMC1A, SMC4, SNCA, SNX29, SNX7, SP7, SPAG8, SPATA2L, SPC24, SPEG, SPEM1, SPIC, SPINT1, SPON1, SRFBP1, SRPK3, SRPX, ST3GAL1, STAP2, STAT6, STIMATE, STXBP6, SUPT5H, SUV39H2, SVOPL, SYCP3, SYNJ1, SYP, SYT1, SYVN1, TBC1D19, TBC1D23, TBC1D24, TBX19, TCERG1, TEAD2, TEX9, TGFB1I1, TGFB3, TGM3, TGS1, THY1, TIMM9, TIMP1, TIPE2, TLN1, TLR7, TMED6, TMEM107, TMEM126A, TMEM145, TMEM201, TMEM216, TMEM38A, TMEM38B, TMEM65, TMOD4, TNPO2, TOP1, TOR1AIP2, TPPP, TPST1, TRAPPC2, TRAPPC9, TRIM17, TRIM45, TRUB2, TSLIG1, TSPAN11, TSPAN31, TSPYL4, TSR1, TUBA3E, TXNIP, UCP2, UEVLD, UGT8, UPB1, UPK1B, UPK2, UPK3A, URB2, VCAM1, VMAC, VTI1A, VWA1, WASL, WDR24, WDR38, WEE1, WNT10A, XRN2, YPEL1, ZBTB43, ZBTB5, ZBTB6, ZDHHC19, ZEB1, ZFYVE19, ZMYM1, ZMYM2, ZMYND12, ZNF135, ZNF235, ZNF326, ZNF383, ZNF454, ZNF502, ZNF565, ZNF619, ZNF667, ZNF691, ZNHIT6, ZSCAN2
Column: pone.0039094.s009.xlsx-C3_low-Gene_name; pone.0039094.s010.xlsx-C3_low-Gene_name

Genes (552): AADAC, ABCA4, ABI1, ACAD9, ACAP1, ACAP2, ACBD3, ACBD7, ACIN1, ACOT8, ACP2, ACTG2, ACTL7A, ACTN3, ACTR8, ACVR2A, ACYP2, ADAMTS1, ADGRD1, ADH1C, ADIPOQ, ADSS1, AGPAT3, AIF1L, AKAP8L, AKIP1, AKTIP, ALDH6A1, ALG6, AMPD1, AMY2A, ANGPT2, ANK1, ANKRD1, ANKRD39, ANKRD6, ANPEP, ANXA13, AP1M2, AP3D1, APOA4, ARHGAP29, ARHGEF25, ARL10, ARL11, ARL8B, ARMC7, ARMC9, ART3, ASCC1, ASGR2, ASZ1, ATF2, ATG7, ATOSB, ATP1B1, ATP1B3, ATP2A1, ATP5PD, ATP6V0B, ATP6V0D1, ATP6V0D2, ATP8B3, ATRN, B3GALNT1, B3GALNT2, BABAM2, BACE1, BARD1, BAZ2B, BCAR1, BCAR3, BCAS1, BCL2A1, BMF, BMP2, BNIP2, BNIPL, BPI, BRAT1, BTC, C1QTNF6, CABP1, CALR3, CAMK1G, CAMK2G, CAPN3, CASP4, CAVIN2, CBLN2, CBR1, CBX1, CCDC3, CCDC34, CCDC91, CCK, CCL19, CCL24, CCR10, CCR4, CCR5, CCT8, CD177, CD200, CD34, CD40LG, CD55, CD5L, CD80, CDC45, CDH2, CDIP1, CDK20, CEBPG, CELF4, CENPF, CENPO, CEP112, CEP135, CES2, CFAP100, CFAP45, CFAP53, CHAD, CHRNA1, CIAO3, CIT, CKAP2, CKS1B, CLCN7, CLEC14A, CLEC6A, CLEC7A, CLIP1, CLPTM1L, CMBL, CNGA1, COL17A1, COMMD5, COX18, COX7A2, CPNE8, CREB3L3, CRP, CSF3, CSPP1, CST3, CTLA4, CTNNA3, CTNNBL1, CTXN3, CUEDC1, CXCL8, CYB5R5, CYP26A1, CYP39A1, CYSLTR2, DAG1, DAXX, DCK, DCLRE1C, DCUN1D4, DDN, DDR1, DESI2, DGAT2, DGCR2, DGKH, DHX29, DHX40, DIAPH2, DIS3, DKK3, DLC1, DNAI7, DNAJB13, DNAJB4, DPH5, DQX1, DTX2, DUSP10, DUSP26, DUT, ECI2, EEF1A2, EFEMP2, EFHD1, EFNA5, EID2, EIF2AK2, EIF4G3, ELF3, ELOVL4, ENOSF1, EPB41L4A, EPHX2, ERCC6L, ERGIC3, ESAM, ESF1, EXOC3, EXOC6B, EXOSC2, F2RL3, FAIM2, FAM20B, FBLIM1, FBXO17, FBXO2, FBXO28, FBXO5, FCSK, FECH, FGD5, FGF1, FGF12, FGF2, FKBP5, FLT3LG, FN3K, FRS3, FSCN2, FSD1, FSTL3, FYTTD1, FZD3, G2E3, GAA, GATC, GBP6, GCAT, GCK, GCNT1, GCNT2, GFPT1, GFPT2, GINS3, GLCE, GLI1, GNB2, GNB5, GOT1L1, GPAA1, GPHN, GPHRA, GPM6B, GPR107, GPR162, GPR4, GPX3, GRAMD4, GRB14, GRB7, GTSF1, GUCY1A1, HAL, HAMP, HAUS1, HBP1, HDAC11, HDLBP, HELZ, HEMGN, HEPACAM2, HERPUD1, HIF1AN, HMGB3, HOXA9, HOXB4, HOXC4, HSD17B13, HSD17B4, HSPA12B, HTATSF1, IARS2, IFFO1, IFIT2, IFIT3, IFNAR1, IFT22, IGF1R, IGFBP5, IGSF8, IKBKB, IL10, IL11RA, IL17RC, IL34, ILDR2, ITGA5, ITLN1, JAKMIP2, JPH2, JUP, KAT2B, KCNAB3, KCNIP3, KCNMA1, KCTD7, KDM1A, KIF20B, KIF23, KLHL22, KLRC2, KRCC1, LAMB3, LAMC1, LAX1, LBR, LDAH, LGALS3, LHCGR, LHFPL3, LIMS2, LIN7A, LIPT1, LIX1, LMAN2L, LMCD1, LPGAT1, LRATD1, LRP4, LRP6, LRRC10, LRRC25, LRRC8E, LY6G6F, LYPD3, LYST, MACROD1, MAP10, MAP2, MAP2K6, MAPK6, MAPK9, MC1R, MCAM, MCFD2, MCM4, MCOLN1, ME1, MEIG1, MIA, MIPOL1, MIS18A, MLC1, MLLT3, MMP3, MORN3, MPHOSPH9, MPO, MPP7, MPZL1, MRM1, MRPL17, MS4A14, MSANTD4, MSH3, MSMB, MT3, MTG1, MTHFD2, MTMR11, MTRR, MTX1, MUSTN1, MVB12B, MVK, MXRA8, MYL1, MYL6B, MYO1B, MYO1D, MYT1L, NAIF1, NAPEPLD, NBEAL1, NBN, NCAPG2, NCDN, NDRG4, NDUFA10, NDUFA7, NDUFAB1, NECAB2, NEIL1, NEIL3, NFE2L3, NFIA, NFKBIZ, NKAPL, NKG7, NLGN3, NMNAT2, NOCT, NOL8, NOP56, NPC2, NPR2, NPRL3, NPY2R, NSUN5, NSUN6, NTF3, NTN4, NUB1, NUDT16, OGDH, OTUB2, OXCT2, OXSR1, P3H2, P4HA2, PADI1, PAPSS2, PAQR8, PARD6G, PARP14, PCDHA13, PDLIM1, PDLIM2, PEAR1, PEBP4, PHACTR3, PHKG1, PHLDB1, PHYH, PID1, PIGG, PIK3R3, PIP5KL1, PITX2, PKIA, PKLR, PKNOX1, PLA2R1, PLAAT3, PLAGL2, PLD3, PLEKHA1, PLEKHA6, PLEKHF1, PLOD3, PLPPR2, PLXDC1, PMCH, PMVK, PNPLA4, POFUT3, POLR2A, POLR3H, POMT1, PON3, POU6F2, PPARA, PPIL6, PPP1R42, PPP2CB, PPP3CC, PPP3R1, PRDM9, PRDX5, PRG4, PRICKLE3, PRKAR2B, PRKCH, PRKCZ, PRKRA, PROCA1, PROKR1, PRPF39, PRR11, PRSS8, PSEN2, PSMA3, PSMB8, PSMD11, PSMD4, PSRC1, PTCH1, PTPN13, PTPN7, PTPRN, PTPRR, QPRT, QRICH1, RAB11FIP2, RAB39B, RAB3IL1, RAB6B, RALBP1, RARRES1, RASGRP4, RBBP9, RBFOX3, RBP1, RCVRN, RELL2, RETREG1, REV1, RHOU, RMDN2, RNASE2, RNF115, RNF141, RNF38, RNPEP, RORC, RPAP1, RPGR, RPL22L1, RPL3L, RPP40, RPS6KB1, RSF1, RUMY1, S100A14, S100A3, S100B, SAE1, SALL2, SAMD4A, SAT2, SAV1, SBF2, SCAMP5, SCARA5, SCN4B, SDC1, SDF2, SEC14L4, SELE, SEPTIN7, SERAC1, SERPINB1, SERPINB10, SERPINB5, SERPINB6, SERPINF2, SESN1, SEZ6L2, SFMBT1, SFT2D2, SHBG, SHF, SHMT1, SIDT2, SIRT2, SIRT4, SLA2, TENT5B, ZFTRAF1
Column: pone.0039094.s009.xlsx-C3_silent-Gene_name; pone.0039094.s010.xlsx-C3_silent-Gene_name

Paper: PMC3386284 (part 2 of 3)
